Paper: PMC6838866
Source: Rummagene, which extracts columns of genes from supplementary tables. Genes are given as human symbols even where the study used another organism, and not in the table's order.

Column: fimmu-10-02528.nxml--Primers
Caption: (Invitrogen), 2 μl DTT (Invitrogen), and 1 μl M-MLV Reverse Transcriptase (Invitrogen) and primers (**Table 3**)  Gene-specific qPCR primersβ-actinBAXBcl-2IL-1βIL-6IL-18KIM-1MCP-1P-selectinVCAM-1
Genes (7): CCL2, BCL2, BAX, IL6, IL18, SELP, HAVCR1
